Gene lists read by software from the paper's tables and supplementary files (Rummagene). Names were converted to human gene symbols, whatever the organism studied; row order is not kept.

Genes (22): SHC1, PDCD4, DNMT1, E2F1, RBL2, CD274, AXL, SMAD4, PTEN, KRAS, ZEB1, ITGB3, MSH2, MACC1, DICER1, RHOA, NOTCH1, MSH6, FSCN1, CDC42, MDM2, A1BG
Column: nihpp-2024.04.15.589599v1.nxml-Table_3-Target

Paper: PMC11042274
